Gene lists read by software from the paper's tables and supplementary files (Rummagene). Names were converted to human gene symbols, whatever the organism studied; row order is not kept.

Genes (20): APOBEC3B, EIF4EBP1, PHB1, H2AZ1, NOL3, RACGAP1, NDUFB10, TOP2A, H2AJ, MRPS23, CENPW, CDK1, MMP1, LY6E, ALYREF, EPB41L5, MIEN1, EXOSC4, PHLDA2, SFN
Column: mmc2.xlsx-20_pset_Pawitan-Gene_Symbol; mmc2.xlsx-20_pset_LOI_KI-Gene_Symbol; mmc1.xlsx-20_pset_Ivshina-Gene_Symbol
Caption: Supplementary material 2

Genes (241): HSPA8, PRELID1, MTX1, ENDOG, LRP8, SDAD1, FTH1, H1-10, SSR4, PHLDA2, MAP7, WDR18, EWSR1, TIMM8B, LAMTOR5, CDC34, POMP, P4HB, TUBB, PES1, UBB, STUB1, NDUFA11, GUK1, SLIRP, CARS1, CARD19, RBM8A, FXYD3, PYCR2, RPS14, EIF3H, PCK2, SMARCA4, COX6B1, MRPL36, MORC2, SF3B6, MRPS23, ZNF593, NXT1, MED28, MGST1, MRPS17, COX6C, BAD, SNRPD2, TPGS1, GSS, HSP90AA1, CALR, PRKCZ, COX6A1, CTSV, MRPS21, CCT3, UBE2V1, STARD10, COX5B, RPL36AL, CHMP4A, NDUFA6, PSMB3, RALA, TALDO1, CNPPD1, PPHLN1, EME1, EDF1, GADD45GIP1, CNPY2, UQCR10, CDCP1, MALSU1, MRPS18A, DPH3, SFN, GNB2, APRT, COXFA4, RPL8, TMEM258, LSM7, ADRM1, TBCA, GYG1, SPINT2, LY6E, ATP5MF, AURKAIP1, NDUFS6, SSU72, IDH3G, F11R, MRPS28, GTF3C5, ROMO1, OCIAD2, HYPK, COX7A2, SORT1, LRPAP1, FIS1, WDR83OS, LSR, MRPL22, DDT, SRP14, UBE2L3, ATP5PO, TXNDC17, NDUFS7, PHB1, CSTB, H2AZ1, PSMB1, UQCRB, MYG1, PFDN2, PGLS, NOP10, POLE4, DNPH1, LONP1, EFNA4, PDXK, FAM89B, SEC61G, POLR2I, TMSB10, ATP5MC2, MANBA, BCAP31, CENPW, STK25, DDOST, IRAK1, SELENOK, SF3B5, TIMM13, NDUFB10, SCAND1, RPL28, GPX4, TRMT1L, MRPL41, S100A11, EIF6, MRPL53, TREX1, ATP5MK, NDUFA2, GNG5, VAMP8, ATP5PF, CDK1, HSF1, SAC3D1, NOL3, ATP5MG, MARVELD2, SIVA1, FAU, ADPRS, SLC12A2, GRHPR, NDUFB8, NDUFB2, AP2S1, PAFAH1B3, THOC5, SERP1, ELOB, RPL18, RFXANK, MRPL34, RALY, EIF4EBP1, PSMD4, MGAT4B, UQCR11, SS18, CRABP2, NDUFS8, EIF3D, POLR2E, ST14, FH, TXN, EPB41L5, APOBEC3B, NUDT5, ARF3, H2AJ, POLR2L, GAPDH, MDK, UBL5, POP7, ELF2, DYNLL1, KRT8, ALYREF, NDUFS5, RPP21, TOP2A, HINT1, CNP, MSRB2, PNKP, LAMTOR2, PPIA, ATP5ME, DYNLT1, ATP5F1E, STYX, MMP1, UBA1, COX4I1, UQCC2, RBM10, MIEN1, U2AF2, NDUFB1, GPAA1, SELENOH, TRAPPC5, EIF3K, H3-3A, RNH1, DUSP23, GMDS, SERF2, NDFIP2, SHMT2, GSKIP, RACGAP1, SERF1A, PCP2, TRMT6, EXOSC4
Column: mmc1.xlsx-329_pset_Ivshina-Gene_Symbol
Caption: Supplementary material 1

Paper: PMC6491379
